Gene lists read by software from the paper's tables and supplementary files (Rummagene). Names were converted to human gene symbols, whatever the organism studied; row order is not kept.

Genes (8): SLC16A7, SYK, APOC3, GAPDH, RPA1, CLU, NR3C1, EGF
Column: v1.xml-Table_1-Gene

Paper: PMC13656577
